Paper: PMC11787343
Source: Rummagene, which extracts columns of genes from supplementary tables. Genes are given as human symbols even where the study used another organism, and not in the table's order.

Column: 41598_2025_Article_87437.nxml-Table_1-Genes
Genes (10): ALKBH5, FTO, IGF2BP2, METTL14, METTL3, YTHDC1, YTHDC2, YTHDF1, YTHDF2, ZC3H13
